Paper: PMC5804097
Source: Rummagene, which extracts columns of genes from supplementary tables. Genes are given as human symbols even where the study used another organism, and not in the table's order.

Column: 40164_2018_96_MOESM1_ESM.docx-0-Marker
Genes (8): CD38, NCAM1, CD19, PTPRC, SDC1, KIT, CD81, CD27
